Paper: PMC9237010
Source: Rummagene, which extracts columns of genes from supplementary tables. Genes are given as human symbols even where the study used another organism, and not in the table's order.

Column: 11010_2022_4430_MOESM1_ESM.docx-1-Gene
Caption: Supplementary file1 (DOCX 34 KB)
Genes (10): CCL2, CCL3, CCL5, CCL7, CD163, CD38, CD68, CMKLR1, IL6, TNF

Column: 11010_2022_Article_4430.nxml--Unnamed_0
Caption: MuChem-**1**  Median values and range of genes expressed in the liver of control and muChem-156 overexpressing mice after feeding a MCD diet for 2 weeksAlpha-SMACCL2CCL3CCL5CCL7CD38CD68CD163Col1a1F4/80IL-6Ly49CNcr1TGF-betaTNF
Genes (9): CCL2, CCL3, CCL5, CCL7, CD163, CD38, CD68, IL6, TNF
